Paper: PMC6191930
Gene lists read by software from the paper's tables and supplementary files (Rummagene). Names were converted to human gene symbols, whatever the organism studied; row order is not kept.

Column: mmc1.xlsx-Supplementary_Table_1-Supplementary_Table_1_Differential_gene_expression_DGE_adjusted_for_pre-eclampsia_nicotine_alcohol_RIN_batch_gender_mode_of_delievery_and_ethnicity_P_0_05
Caption: Supplementary data 1
Genes (615): ABCG1, ACRBP, ADAM17, ADGRE3, ADIPOR2, ADPRS, ADRB2, AGAP4, AGPAT3, AIM2, AIRE, AKAP10, AKR1D1, AKT1S1, ALOX5, ALPL, ALPP, AMY1C, ANAPC1, ANKRD44, AP2A1, AP2S1, APMAP, AQP12B, AQP9, ARG1, ARHGDIB, ARHGEF2, ARID1A, ARK2N, ARMCX6, ARPC5L, ARV1, ASNSD1, ATG10, ATG12, ATP5PF, ATP6AP1, ATP6V0A2, ATP6V0C, ATP6V1F, B3GALT4, B4GALT5, BABAM1, BAG6, BASP1, BBX, BCL2L1, BCL6, BCOR, BECN1, BICRAL, BRI3, C1QBP, C21orf58, C5, C6orf62, CA4, CAB39, CAMK1, CAMK2A, CANT1, CAPN1, CAPNS1, CARS1, CBX3, CCDC15, CCDC34, CCDC91, CD300LF, CD53, CD68, CD93, CD99L2, CDAN1, CDIPT, CENPV, CES3, CFAP418, CFLAR, CHD2, CHKA, CHPT1, CHST15, CHST7, CIAO1, CLDN14, CLIC2, CLIP1, CLK4, CLRN1, CLSTN1, CMKLR2, COMMD9, COP1, COPS2, COQ10B, COX7B, CRB3, CREB1, CREBBP, CRISPLD2, CRKL, CRYBB2, CSK, CSTA, CTCF, CTDNEP1, CUX1, CXCR1, CYB5R3, CYP4F3, CYTH2, DAPP1, DBT, DCAF7, DCK, DCLRE1C, DDI2, DENND1B, DENND4C, DEXI, DHDDS, DHPS, DHRS1, DIPK2B, DIS3L, DMAC2L, DMC1, DNAAF5, DNPH1, DOCK7, DPCD, DPH3, DYNLL1, DYNLL2, DYNLRB1, DYSF, E2F2, E2F3, EIF2AK2, EIF2S1, EIF3K, ELL2, ENTPD4, EPB41, EPB41L4A, ERAL1, ERAP2, ERCC1, ESPN, EVI5, EXO5, EXOC6, F2R, FAM107B, FAM120A, FAM13A, FAM170B, FAM174A, FAM177A1, FBXO21, FBXO7, FBXW4, FCF1, FEN1, FGD3, FKBP8, FLVCR1, FNBP1, FNIP1, FPR1, FRYL, FUNDC1, GABARAPL2, GADD45A, GADD45GIP1, GALNT3, GCAT, GCNT1, GID4, GJC1, GLB1, GLS, GNB1, GNB4, GNPNAT1, GPS2, GPX7, GSR, GSTK1, GTF2H5, GUCA2A, H2AX, H3C10, H4C8, HACE1, HACL1, HAL, HAPSTR1, HBD, HCK, HEBP1, HEMGN, HIGD1A, HNRNPUL2, HPCAL1, HSBP1, HSD17B12, HSPA14, HYAL3, IARS1, ICAM4, IDH3A, IFITM2, IFNAR1, IFNGR2, IFT52, IGF2R, IKBKG, IL10RB, IL13RA1, IL18, IL5RA, INO80C, INSM1, INTS6, IPO11, ISOC1, ITGB2, ITIH5, ITPRIP, ITPRIPL2, JAGN1, JAML, JHY, KCNJ10, KDSR, KHSRP, KIAA0319L, KIR2DL1, KIR2DS5, KIR3DL1, KIR3DL2, KLF2, KRT1, LAGE3, LAIR1, LAMP1, LAMP2, LAMTOR5, LARS1, LAT2, LBR, LGALS2, LILRA2, LILRB1, LILRB3, LITAF, LLPH, LMBR1, LPAR2, LTBP4, LYPD1, LYPD6B, LYPLAL1, LYRM1, LZTR1, MACROH2A1, MAF1, MALT1, MAP1S, MAP3K7CL, MAPRE2, MARF1, MAX, MCEMP1, MCL1, MCM8, MDM2, MED25, MEIS1, MEPCE, METTL5, MFN2, MFSD11, MIDN, MITD1, MKRN1, MLLT11, MMP25, MMP9, MOB1B, MPC2, MPZL2, MRFAP1, MRPL14, MRPL22, MRPL57, MRPS17, MRPS28, MSH3, MSL3, MSRB1, MTARC1, MTURN, MXI1, MYG1, MYL4, MYO9B, MZT2A, NANS, NCBP2, NCF2, NCLN, NDUFA13, NDUFAF3, NDUFAF4, NDUFC2, NECAP2, NEIL2, NEO1, NFYB, NFYC, NIBAN1, NINJ2, NIPAL4, NLRP12, NME1-NME2, NOTCH1, NPRL3, NPY5R, NUBPL, NUDT18, NUDT7, NUMB, NUP160, NUP210, ODAD4, OPA1, OPRL1, ORC6, PABIR2, PACSIN2, PAFAH2, PAGE2, PAIP2, PAK1, PARP12, PCBP1, PCBP2, PCDHB9, PCDHGB6, PCMTD2, PDCD10, PDCD5, PDCD7, PDE4C, PDLIM7, PDS5B, PDXK, PELP1, PEX2, PFDN1, PFKFB4, PGAM4, PGK1, PHF21A, PHOSPHO1, PIK3CG, PINK1, PIP4K2B, PKM, PLA2G2D, PLEK2, PLEKHG3, PLOD1, PNPT1, POLL, POLR1D, POLR2J3, POLR3K, PPFIA1, PPP1CB, PPP1R14A, PPP1R21, PPP2R2B, PRAG1, PRCP, PRDX1, PREX1, PRICKLE4, PRKAA1, PRKAB2, PRKCB, PRPF38B, PRPSAP2, PRR14L, PRXL2A, PSAP, PSMD11, PTGR2, PTK2, PTPRA, PTPRC, PVALB, RAB10, RAB24, RAB2B, RABGGTB, RAP1A, RAP2A, RARA, RAX2, RBBP4, RBM22, RBM47, RBSN, RBX1, RCN2, RFC5, RFLNB, RFX1, RFXANK, RGS10, RHD, RILP, RIPOR3, RNF11, RNF14, RNF145, ROM1, RPA1, RPL31, RPL34, RPL35A, RPL41, RPL7, RPS15A, RPS24, RPS25, RPS6KA1, RRAGD, RSPO2, RSRC1, RTN3, RUFY1, RUSF1, S100A13, S100PBP, SCO1, SELENOK, SELPLG, SEMA4A, SEMA4D, SERF1B, SERF2, SERTAD3, SESN3, SF3A2, SH3BGRL, SH3GLB2, SHARPIN, SHCBP1, SIAH1, SIGLEC14, SLAIN1, SLC16A12, SLC16A3, SLC19A1, SLC25A14, SLC25A19, SLC25A20, SLC25A26, SLC25A42, SLC25A46, SLC25A51, SLC36A4, SLC44A1, SLC44A4, SLC4A1, SLC71A1, SLC71A2, SMAD3, SNAPC1, SNCA, SNRPN, SNURF, SNW1, SNX15, SNX2, SNX4, SNX5, SNX8, SOX7, SPATA31C1, SPSB3, SRPRB, SRRD, SRSF8, SSBP3, SSU72, ST13, ST6GALNAC4, STRAP, STRIP2, STRN, STX7, SULT1A1, SURF1, SVBP, SVIL, SWT1, SYNJ2BP, TAF10, TAPBP, TARS1, TBC1D14, TBC1D32, TBCEL, TCAF1, TEX2, TLCD4, TLK1, TLR5, TLR8, TMED9, TMEM106A, TMEM107, TMEM140, TMEM14C, TMEM204, TMEM219, TMEM50B, TMEM86B, TNFSF14, TNIP1, TNPO3, TNRC6A, TOLLIP, TOMM5, TOMM6, TOP3A, TP53I13, TRAFD1, TRIM10, TRIM13, TRIM38, TRIM58, TRIM66, TRIM73, TRIM8, TRIP12, TSLIG3C, TSPAN32, TUT7, TXNIP, UBA1, UBE2H, UBE2K, UBE2Z, UBE4B, UBL5, UBL7, UBQLN1, UFC1, UGT1A3, UQCRHL, USP14, UVRAG, VPS28, VPS37A, VPS41, VSIR, WDR18, WDR74, WDR77, WDR83OS, XPA, XTBD1, YBX1, YPEL2, ZBED8L, ZBTB34, ZBTB44, ZBTB7B, ZC3H18, ZFAND1, ZFP91, ZFYVE26, ZMYND11, ZNF148, ZNF195, ZNF281, ZNF32, ZNF326, ZNF33A, ZNF398, ZNF407, ZNF428, ZNF430, ZNF468, ZNF486, ZNF526, ZNF600, ZNF652, ZNF671, ZNF674, ZNF746, ZNF786, ZNF845, ZNF860, ZSCAN32, ZW10, ZYG11B

Column: mmc1.xlsx-Supplementary_Table_1-Unnamed_3
Caption: Supplementary data 1
Genes (1037): A1BG, ABCA9, ABCC3, ABHD6, ABL1, ACAA1, ACAD11, ACAP2, ACTR10, ADAM33, ADAMTSL5, ADCY4, ADGRG1, ADH6, ADNP, ADPRH, AGFG1, AGRN, AKAP11, AKAP17A, AKNA, AKT1, ALDH8A1, ALDH9A1, ALG6, ALX3, AMACR, AMY2A, ANAPC1, ANAPC11, ANAPC13, ANGPTL4, ANKMY1, ANKRA2, ANKS6, ANO2, ANXA1, AP3D1, AP3M1, AP3S1, APCDD1L, APCS, APOBEC3C, APOL3, APPBP2, AQP1, AR, ARFIP2, ARHGAP24, ARHGAP45, ARHGEF18, ARL15, ARMC8, ARPC3, ASAP3, ASXL1, ATG12, ATG5, ATIC, ATM, ATOSA, ATP10A, ATP1A4, ATP5F1A, ATP5F1C, ATP6V0E1, ATP6V0E2, ATPAF1, AXIN1, B2M, B3GALNT1, B4GALT2, BAALC, BACE2, BAZ2A, BCL9L, BCLAF1, BMAL1, BMP3, BMP8B, BPIFA3, BRD2, BRD4, BRME1, BRMS1, BTBD6, BUB3, C11orf24, C17orf100, C1orf116, C1orf54, C21orf91, C2orf68, C3orf62, C6orf47, C7orf25, C8orf48, CACNA1H, CALB2, CALN1, CAMLG, CARMIL3, CARNS1, CASP10, CBFB, CBY2, CCDC120, CCDC14, CCDC33, CCDC51, CCDC88C, CCL8, CCM2, CCR3, CCR7, CD151, CD160, CD200, CD247, CD27, CD2AP, CD300A, CD302, CD52, CD55, CD7, CD82, CDC123, CDC37, CDC42EP1, CDCA8, CDH20, CDH24, CDK5, CDK5RAP3, CDYL2, CELF2, CENPB, CEP295, CEP63, CETN1, CETN2, CFAP20DC, CFAP46, CFAP47, CFHR2, CFI, CGB8, CHMP1B, CHRNB4, CHST13, CHST3, CHTOP, CKAP5, CLC, CLDN15, CLDND1, CLEC16A, CLEC7A, CLIC3, CLK1, CLSTN3, CLUL1, CNBP, CNMD, CNPY2, CNPY3, CNPY4, COA1, COL13A1, COL16A1, COL23A1, COMMD3, COMMD8, COPS2, COQ9, COX20, COX6C, CPLX2, CPSF1, CPT1A, CPXM2, CRHR1, CRLF1, CRYAA, CRYGA, CSMD2, CTDP1, CTSC, CTSD, CUL1, CUTC, CX3CR1, CXCL3, CXCR4, CYB561A3, CYP11A1, CYP2C8, CYP2D7, CYTH1, CYTH2, D2HGDH, DCAF7, DCK, DCLRE1C, DCTN4, DDX1, DDX11, DDX18, DDX19A, DDX21, DDX56, DECR1, DENND11, DENND2D, DEXI, DGKA, DGKQ, DGUOK, DHCR7, DHX15, DHX30, DHX34, DHX37, DIMT1, DIP2B, DIXDC1, DKC1, DLD, DMTF1, DNAJB11, DNAJC28, DNAJC5, DNAJC7, DNMT3B, DOCK11, DOCK2, DOP1B, DPEP2, DPF1, DPH2, DPM1, DPPA4, DPY30, DRD3, DSCAM, DUSP22, DUSP5, DVL1, DYRK2, E4F1, ECHDC2, ECT2L, EDARADD, EEF1B2, EEF1G, EFCAB14, EGFR, EGR3, EIF2S3, EIF3M, EIF4B, EIF4EBP2, EIF5A2, ELP2, EMC4, ENTREP3, EP400, EPHA10, EPHX1, EPPIN, ERI3, ERO1B, ERP29, ESYT1, ETS1, ETV3, EVI5, EVL, EXOSC6, F12, F5, FAAP100, FAM110A, FAM209B, FAM216A, FAM219A, FAM50A, FARP2, FBH1, FBN1, FBN2, FBXL19, FBXL7, FBXO38, FBXO43, FBXO7, FBXW5, FCER1A, FCF1, FCMR, FGF1, FGFBP2, FHIP2B, FKBP10, FKBP11, FNBP4, FNDC4, FNTA, FOXD4, FOXE1, FOXI3, FSAF1, FTSJ3, FXYD5, FYN, GAD1, GALNT17, GAPT, GAS2L3, GCM1, GDPD4, GET3, GFOD1, GFRA4, GGNBP2, GIMAP4, GIMAP6, GIMAP7, GIT2, GLIS3, GLO1, GLOD4, GLOD5, GNB2, GNG5, GNL2, GOLGA3, GOLGA8B, GPC6, GPHB5, GPR143, GPR161, GPRASP1, GPX1, GPX8, GRAP, GRB10, GRHL1, GRK5, GRWD1, GSAP, GSTP1, GTF2A2, GTF2B, GTPBP3, GUCA1A, GZMB, H2AZ1, H2BC18, HACE1, HAGHL, HAUS1, HAUS4, HCAR3, HCST, HDAC1, HDC, HECTD1, HECW1, HERPUD1, HEXIM1, HGS, HHLA1, HINT3, HNRNPA0, HNRNPA2B1, HNRNPAB, HNRNPC, HNRNPD, HNRNPDL, HNRNPM, HOXC6, HOXD3, HOXD4, HSD17B11, HSH2D, HSPBAP1, HSPE1, HTRA4, HUS1, HYAL4, IARS2, ICA1, ICA1L, ICAM2, ID2, IDH3B, IDNK, IER2, IFFO1, IFT122, IFT25, IFT27, IGF1, IKBKG, IKZF2, IL21R, IL7R, ILF2, INO80B, INPP5K, INTS8, IP6K3, IQCC, IRAK1, IRF4, ISG20, ITGA7, ITM2B, ITPR3, JADE3, JAG1, JARID2, JCAD, KBTBD11, KHDC4, KHNYN, KIAA0586, KIAA1958, KIF1B, KIF6, KLHDC4, KLHDC8B, KLRB1, KLRD1, KLRF1, KRT10, KRT83, KRTAP10-10, KRTAP10-11, KRTAP10-2, L3MBTL4, LACTB, LAGE3, LCNL1, LDB1, LDHB, LDLR, LEF1, LEPR, LGI2, LHFPL2, LHX3, LIF, LIG3, LILRB5, LLPH, LMAN2, LMTK1, LPAR6, LPCAT3, LPIN1, LRRC37B, LRRC46, LRRN1, LRRN3, LSM3, LTV1, LUC7L3, LUZP2, LXN, LY6G6C, LY9, LYPD4, LYSET, LYSMD2, MAB21L1, MAFK, MAGEA6, MAMLD1, MANBA, MAP1LC3C, MAP4K4, MAPK11, MAPK15, MAPK8IP3, MCM3, MCM3AP, MCM9, MDH1, MED10, MED15, MED31, MEF2D, METTL17, METTL3, METTL5, MEX3C, MFNG, MGMT, MID1, MITD1, MKLN1, MKRN2, MLLT11, MMAB, MMS19, MN1, MNDA, MPDU1, MPHOSPH9, MPIG6B, MPPE1, MPV17, MRFAP1L1, MRI1, MRPL15, MRPL18, MRPL24, MRPL3, MRPL51, MRPS25, MRPS30, MTCH2, MTERF3, MUC1, MUSTN1, MXD4, MYL2, MYL5, MYL6B, MZF1, NAA25, NAB1, NAB2, NAE1, NAF1, NAP1L1, NCAM1, NCBP1, NCKAP5L, NDRG1, NDUFA12, NDUFS3, NDUFV1, NEDD8, NELFE, NETO1, NFATC1, NFATC3, NGDN, NGLY1, NIP7, NKAP, NKTR, NME3, NNAT, NOA1, NOL11, NOL12, NOL8, NOP16, NOP2, NOS2, NPEPL1, NPRL2, NR1D1, NR2F2, NRDE2, NRK, NSMCE4A, NSMF, NSUN5, NT5C, NT5DC3, NUGGC, NUP160, NUP42, OGT, OPA3, OR10J1, OR2T11, OR4B1, OR4N2, OR51D1, OR52E6, OR52N2, ORMDL1, OSTC, OTP, OXSM, P2RX2, P2RX7, P2RY11, PABIR2, PABPC4, PAGE2, PAIP2, PAN3, PANK3, PAX2, PAX9, PAXIP1, PBDC1, PBLD, PCBP1, PCSK7, PDCD6, PDE8B, PDGFB, PDK1, PDK2, PDRG1, PDXDC1, PELI2, PEX11B, PEX11G, PEX5, PHETA1, PHF11, PHF19, PHKA1, PHKG1, PHLDA1, PHRF1, PIEZO2, PIGP, PIK3C2B, PILRB, PINX1, PIP4K2A, PIP4P1, PKNOX1, PLA2G4B, PLAC8, PLCB2, PLOD1, PLPBP, PLPP1, PLSCR3, PNISR, PNN, POLE3, POLR2C, POLR2F, POLR2G, POLR2K, POP5, POTEF, POU2AF2, PPARD, PPARG, PPIAL4A, PPIP5K1, PPP1R11, PPP1R1B, PPP2R3A, PPP6R1, PRAC2, PRAF2, PRAME, PRB3, PRDM1, PRDM9, PREPL, PRKACA, PRKCQ, PRKCSH, PRKRA, PRP4K, PRPF31, PRPF6, PRR14, PRRC2C, PRTN3, PRX, PSMA3, PSMA5, PSMD11, PSME2, PSORS1C1, PTBP2, PTGDR, PTGDS, PTGER2, PTK2B, PTPRR, PTRH2, PURG, PUS7, PVRIG, PYCR1, PYHIN1, QSOX2, RAB3B, RAB3IP, RABL2A, RAC3, RAD51, RALGAPA1, RALGAPB, RAN, RANBP1, RAP2A, RAPGEFL1, RASGRP2, RASSF1, RASSF7, RBBP7, RBKS, RBM17, RBM26, RBM34, RBM4B, RBM5, RCN2, RELCH, RESF1, RET, RETNLB, RETREG1, RETREG3, RGS12, RGS6, RHBDF2, RHBDL3, RIMS4, RINL, RIPK4, RNASE2, RNASE3, RNF103, RNF112, RNF122, RNF126, RNF144A, RNF157, RNF167, RNF169, RNF216, RNF40, RNF5, RNLS, ROM1, ROPN1L, RPAIN, RPL11, RPL17, RPL22, RPL23A, RPS25, RPS27A, RPS6KA3, RRN3, RRP36, RSRP1, RTL8C, RTRAF, RUNX3, RXRB, S1PR5, SAE1, SAFB2, SAMD10, SAMD14, SAMD15, SAMD3, SASS6, SBF1, SBK1, SCAF4, SCAP, SCIMP, SCLY, SCN7A, SCRIB, SDC3, SECISBP2, SELENOW, SELL, SENP6, SERPINA11, SERTAD1, SET, SETMAR, SEZ6L2, SF3A2, SF3A3, SF3B1, SFPQ, SGCA, SGSM2, SH3BGRL, SH3PXD2B, SH3RF3, SHB, SHF, SHOX2, SIGLEC5, SIGLEC6, SIGLEC9, SINHCAF, SLC16A13, SLC23A1, SLC33A2, SLC35A1, SLC36A4, SLC38A8, SLC46A1, SLC4A5, SLC75A1, SLC7A8, SLC9A6, SLCO1B1, SLCO4A1, SMAD2, SMARCA4, SMARCD1, SMCHD1, SMCP, SMG1, SMN1, SNAPC2, SNRNP70, SNRPA1, SNRPB, SNUPN, SNX4, SOCS2, SOCS7, SOX8, SP2, SP3, SPA17, SPANXB1, SPATA2L, SPATA3, SPATA31A6, SPATC1, SPCS1, SPCS2, SPG7, SPINK9, SPMIP6, SPOPL, SPOUT1, SPRR1B, SPTBN2, SRA1, SRF, SRGN, SRP14, SRP19, SRP54, SRRT, SRSF1, SRSF2, SRSF4, SSB, SSBP1, SSX5, ST3GAL5, ST6GAL1, STAG2, STAMBPL1, STARD3, STARD5, STK38L, STK39, STMN3, STRAP, STRIP2, STX18, STX8, SUGP2, SUMO2, SUSD5, SYT3, TAAR8, TADA3, TAF1C, TBC1D31, TCF20, TGM5, THAP11, THEM6, TIMM21, TIPRL, TMBIM4, TMEM123, TMEM126A, TMEM126B, TMEM175, TMEM184B, TMEM219, TMEM222, TMEM243, TMEM255B, TMEM60, TMEM87A, TMEM8B, TMPRSS3, TMTC1, TMX3, TNC, TNFAIP8, TNFRSF14, TNFRSF25, TNFSF12, TNK2, TNRC6B, TOP2B, TOPBP1, TP53I11, TPD52L2, TPK1, TPM2, TRA2A, TRABD2A, TRAPPC1, TRAPPC11, TRAPPC2, TRAPPC4, TRAPPC6A, TRAT1, TREX1, TRIM33, TRIM41, TRIP12, TRMT13, TSC22D4, TSLP, TSPAN32, TSR2, TTC14, TTC19, TTC23, TTC31, TTC38, TTL, TTLL1, TTYH1, TUBGCP2, TWIST2, TWSG1, TXK, U2AF2, UBAP2L, UBE2A, UBE2E1, UBE2J2, UBE2V2, UBOX5, UBTD2, UBXN2A, UBXN4, UCKL1, UNC119, UNC13A, UNC50, UNK, UQCRC2, USP16, USP2, USP33, USP4, UTP18, UTP6, VAMP1, VEGFB, VMA22, VNN1, VPREB3, VPS33A, VSIG4, VWA3B, WAS, WBP11, WBP4, WDFY3, WDR33, WDR54, WDR75, WDSUB1, WRAP73, WRNIP1, WT1, XPO4, XRN2, YIPF1, YJU2B, YPEL1, ZBED5, ZBTB3, ZC3H4, ZCCHC9, ZDHHC6, ZDHHC8, ZFAND1, ZFC3H1, ZFP57, ZFR2, ZFYVE19, ZMIZ2, ZNF138, ZNF140, ZNF160, ZNF195, ZNF22, ZNF223, ZNF24, ZNF263, ZNF274, ZNF280C, ZNF320, ZNF385D, ZNF444, ZNF468, ZNF550, ZNF598, ZNF600, ZNF676, ZNF706, ZNF716, ZNF74, ZNF789, ZNF823, ZNF827, ZNF845, ZNF93, ZNG1A, ZPR1, ZRANB2, ZSWIM4, ZUP1, ZXDC

Column: mmc1.xlsx-Supplementary_Table_1-Unnamed_6
Caption: Supplementary data 1
Genes (489): AARSD1, ABCA9, ABHD10, ABHD6, ABRAXAS1, ACKR1, ACO1, ACSL6, ADD1, ADGRG1, AGBL5, AGFG1, AGPAT3, AHCTF1, AHNAK, AKAP7, AKNA, AKT1, ALG5, ALPP, AMT, AMY2A, ANAPC10, ANGPTL4, ANKRA2, ANXA7, AP2B1, APOBEC3F, ARHGAP9, ARHGEF12, ATOSA, ATP5IF1, ATXN1L, ATXN3, ATXN7L3, AUH, AXIN1, BANP, BIRC2, BIRC3, BLZF1, BMP2K, BRIX1, BTBD6, C11orf58, C19orf12, C1orf52, C21orf58, C2orf69, CA8, CABIN1, CALHM2, CAMK2A, CATSPER2, CBR4, CCDC6, CCDC90B, CCR6, CD22, CD300A, CD7, CDK5RAP3, CEACAM21, CEP350, CEP63, CFAP418, CFAP74, CFH, CHD8, CIRSR, CISD1, CLDN14, CLIC3, CLK1, CMKLR2, CMTM3, CNOT1, COL12A1, COPS3, COQ9, CPSF3, CREB1, CREBRF, CRHR1, CRYGA, CSNK1G2, CSPP1, CTCFL, DAP, DAPK1, DCUN1D1, DDHD2, DDX24, DDX51, DENND2C, DESI2, DGLUCY, DHRS13, DHX40, DMC1, DMTF1, DOCK3, DOK2, DOK3, DPEP2, DPY19L1, DPY30, E4F1, EAPP, ECT2L, EDARADD, EID2B, EIF1, EIF3B, EIF3D, EIF3J, ELOF1, ELOVL6, ENOSF1, EPB41L5, ERAP1, ESYT2, EXOC1, EXOC3, EXT2, EZH1, FAHD1, FAM111A, FAM149B1, FAM156B, FARP2, FBXW9, FCGR3B, FCRL3, FDPS, FEZ1, FGF18, FKBP14, FLNB, FLVCR2, FMC1, FRG1, FXYD5, GABBR1, GABPB1, GBA2, GCLC, GFOD1, GGA1, GGNBP2, GID4, GIMAP7, GJC1, GLOD4, GOLGA8B, GON4L, GPHB5, GPR156, GPR161, GPS1, GTF2H4, GZMB, HCST, HIGD1A, HINT3, HM13, HNRNPAB, HNRNPH3, HNRNPK, HNRNPU, HOXC13, HSD17B7, HSH2D, HYPK, IER2, IFT20, IFT52, IL10RA, IL17RD, INIP, INPP5K, IQGAP1, IRAK1, IRS4, ISCA1, ISG20, ITGAL, ITIH5, ITPKB, JKAMP, KAT8, KATNB1, KCNJ10, KDM1A, KHDC4, KIAA2013, KIF1B, KIR2DL3, KIR2DL4, KLRG1, KPNA4, KREMEN2, KRTAP5-1, LAMTOR4, LDHB, LELP1, LENG8, LIAS, LMOD3, LMTK1, LOXHD1, LSM12, LUC7L3, LYPLA1, LYSMD2, MAF1, MAGEL2, MAGT1, MAN2A1, MAP1LC3B, MAPK15, MAX, MBD4, MCM3AP, MCMDC2, MCRS1, MDFIC, MDH1, MIGA1, MKLN1, MLX, MMS19, MRPL1, MRPS23, MRPS30, MSH3, MTX2, MX2, MYL6, NAB2, NANS, NAPA, NCAPD2, NDUFV1, NGLY1, NINJ2, NKAP, NKAPD1, NKTR, NLRP8, NOP10, NPRL2, NPY5R, NR2E1, NR2F2, NRAS, NRK, NSD1, NSUN4, NTAN1, NTPCR, NUBPL, NUDC, NUP160, NXF1, OPTN, OR11H1, OSBP, OSBPL2, OSBPL7, OSER1, OTP, PABPC4, PALD1, PAM, PAN3, PARP12, PATL2, PAXX, PCDHGB6, PCED1A, PCGF5, PCLAF, PCMT1, PCMTD2, PCSK7, PDCD11, PDCD7, PDLIM7, PHIP, PHKA2, PIEZO1, PIEZO2, PKP2, PLA2G4B, PLCB2, PLXNA4, POLR2A, POLR2B, PPA2, PPIG, PPM1A, PRAF2, PRDX1, PRMT2, PRPF19, PRPSAP2, PRR14, PSMB1, PSMB4, PSMB8, PSMC1, PSMD4, PSME2, PSMF1, PTGDS, PTN, PTPRCAP, PTRH2, PTRHD1, PUM2, PVRIG, PXDN, PYCR1, QRFPR, RAB11FIP1, RAB4B, RAB9A, RALBP1, RAP2A, RASSF1, RBBP6, RBM22, RBM25, RBM42, RBM5, RETREG3, REV1, RGS10, RHOT2, RIMS4, RINL, RNASE6, RNF103, RNF14, RNLS, ROPN1L, RPAIN, RPF2, RRP7A, RSRC1, RSU1, RUMY2, S1PR5, SAC3D1, SAFB2, SAMD3, SCAP, SCNM1, SCRIB, SCYL2, SDSL, SEC62, SEMA3E, SERPINI1, SETD2, SGSH, SGSM2, SH2B1, SHF, SHOX2, SIGLEC12, SKP1, SLAMF6, SLC14A1, SLC16A12, SLC20A1, SLC22A1, SLC22A4, SLC25A1, SLC25A51, SLC36A1, SLC9B2, SMAD3, SMCHD1, SMG8, SND1, SNRNP48, SNRNP70, SNUPN, SNX15, SNX17, SNX3, SORT1, SP110, SPATC1, SPN, SPON1, SPOUT1, SRA1, SRP19, SRRT, ST6GALNAC6, STARD3, STAU1, STK11, STOM, STRADB, STX5, STX7, SUCLG2, SUPT16H, SUPT4H1, SUPT5H, SURF2, SYF2, SZRD1, TACC3, TADA3, TAF1C, TAMALIN, TBCCD1, TBK1, TCAF1, TDP1, TDRD1, TES, TFB1M, TFDP1, TFDP2, THAP6, THRAP3, TIMM10, TLK2, TMEM17, TMEM208, TMEM217, TMEM267, TMEM8B, TMEM97, TMOD1, TNFRSF4, TNFSF12, TOMM40, TOP2B, TP53BP2, TPM3, TRAK2, TRAPPC6A, TRIM33, TSR2, TTC14, TTYH1, UBA7, UBAP2L, UBE2D3, UBE2F, UBFD1, UBTD1, UPK3BL1, URM1, USP12, USP33, USP49, USP5, UTP18, VPS16, VPS4B, WAPL, WDR45B, WDR6, XK, XPNPEP3, XRCC2, XTBD1, YPEL5, YRDC, YY1AP1, ZBBX, ZBTB44, ZDHHC8, ZMYM1, ZNF281, ZNF324, ZNF394, ZNF483, ZNF669, ZNF682, ZNF700

Column: mmc1.xlsx-Supplementary_Table_1-Unnamed_9
Caption: Supplementary data 1
Genes (266): AAK1, ACAA2, ACLY, ADGRG5, ADK, ADNP, AEN, AGAP6, AK2, ANAPC10, ANG, ANKRD37, AP3D1, APMAP, APPL1, APPL2, ARHGAP15, ARPC1A, ASAH1, ATP5PD, ATP6V0B, ATPAF1, AURKA, B4GALT5, BCL2L12, BMP6, BTN3A1, C10orf105, C19orf53, C1orf52, CACTIN, CADPS, CCDC43, CCNH, CHPT1, CLCC1, CNKSR3, CNST, COPS3, COPS7A, CPT2, CSTA, CTRB2, CXCR1, CXCR4, CYB5R3, DBNDD2, DCTN4, DCTN6, DDIT4, DDX10, DDX3X, DHX9, DNAJC9, DPCD, DPPA4, DYNC1I2, EDRF1, EFCAB11, EIF3B, EIF3I, EIF4A1, ELOVL4, EMC7, ENO3, ESPN, ETFDH, ETFRF1, EVA1B, FAM131A, FAM13B, FAM171A1, FAM53C, FANCE, FBXO42, FCN1, FEZ1, GABPA, GADD45GIP1, GAPDH, GBA1, GCN1, GLMP, GOLGA8A, GOT2, GSTK1, GSTM1, GTF2B, GTF2I, GTPBP6, GUSB, HACL1, HAT1, HCST, HDAC7, HERC4, HGSNAT, HMGB2, HPCAL1, HPRT1, HSH2D, ICOS, IDH3G, IFIT2, IFIT3, IFT70A, IGBP1, IGF2BP3, IMPA2, INSM1, IQGAP2, ISL2, KATNA1, KCTD10, KIF26B, KLHL36, LDHA, LMNB1, LPAR1, LUC7L3, LYRM2, MACROH2A1, MAD2L1, MALSU1, MAP3K14, MAPK9, MBNL1, MERTK, MMADHC, MMP9, MRPL35, MTDH, NAT14, NBAS, NBPF8, NCAPH2, NCOA3, NDUFS8, NGLY1, NKG7, NR2F2, NRAS, NRSN2, NSMCE3, NT5C3A, NTN3, NUP160, NUP88, OAS1, ORM1, OSBPL9, OTUB1, P4HB, PARL, PARP10, PARP14, PAXIP1, PBX1, PCED1A, PCID2, PCMTD1, PEPD, PGAM4, PGD, PIH1D1, PIK3C2B, PIK3R6, PLAAT3, PLEKHF2, PLOD1, POLR1E, PPP2R5C, PPP4C, PRICKLE4, PRKX, PRLR, PRR14L, PSMB2, PSMC3, PTPRR, PVALB, PXMP2, QPCT, QTRT2, RAB1A, RABGEF1, RBM25, RFC5, RFPL4A, RGPD4, RHOG, RRAGB, S100A11, SACM1L, SAE1, SAMD9L, SARNP, SCN3A, SERGEF, SFR1, SGK3, SGSM3, SIAH1, SIN3B, SLAIN1, SLC25A38, SLC25A40, SLC5A10, SLC9A4, SMUG1, SNRPN, SPAG16, SRF, SRSF9, STAT1, STAT2, STX8, SUMF1, SYT11, SYTL3, TAF12, TDRD7, TESPA1, THOC5, TLR10, TMEM176A, TMEM179B, TMEM216, TMEM59L, TMEM63A, TMOD3, TMT1A, TNFRSF25, TOMM40, TOMM6, TOPBP1, TPI1, TRIB2, TRIM43, TRIM56, TSPAN9, TUBA1A, TUBA1C, TUBB1, TWF2, UBP1, UBTD1, UQCRFS1, USF1, XAB2, XAF1, ZBED8L, ZBP1, ZBTB44, ZDHHC16, ZGPAT, ZNF146, ZNF264, ZNF432, ZNF644, ZNF787, ZNF845, ZNRF4, ZSCAN32, ZSWIM7, ZWILCH

Column: mmc1.xlsx-Supplementary_Table_1-Unnamed_12
Caption: Supplementary data 1
Genes (841): AARSD1, ABCC5, ABHD16A, ABL1, ABRAXAS1, ABTB1, ABTB3, ACBD5, ACIN1, ACO1, ACP1, ADAM17, ADAR, ADCY7, ADD1, ADIPOR1, ADPRS, ADRB2, AFG3L2, AGPAT3, AGPAT4, AHNAK, AHSP, AIDA, AIRE, AKAP7, AKR1D1, AKT1S1, ALDH5A1, ALG13, ALG5, ALOX12, ALPP, AMMECR1, AMY1C, ANAPC1, ANKDD1A, ANKRD30B, ANKZF1, ANTKMT, AP1S2, AP2B1, AP2S1, APMAP, APOBEC3F, APPL1, AQP12B, ARHGAP1, ARHGAP30, ARHGDIA, ARHGEF2, ARID1A, ARL2, ARPC2, ARPC5L, ARRDC2, ARV1, ASCC2, ASF1A, ASNSD1, ATF6B, ATG10, ATP1B3, ATP5F1E, ATP5MG, ATP6AP1, ATP6V0C, ATP6V1F, ATXN1L, B4GALT1, B4GALT4, B4GALT5, BABAM1, BBOF1, BCL2L1, BCL6, BECN1, BIRC2, BIRC3, BLOC1S1, BLZF1, BMP2K, BMP8B, BNIP3L, BRD2, BRIP1, BRK1, BTF3, C11orf24, C11orf58, C1QBP, C1orf52, C21orf58, C2orf69, C6orf62, C9orf40, CA4, CABIN1, CAMK1, CAMK2A, CANT1, CAPN1, CAPN15, CAPZA1, CARD14, CARS1, CATSPER2, CBR4, CBS, CCBE1, CCDC125, CCDC15, CCDC18, CCDC6, CCDC90B, CCDC91, CCL3L3, CCNDBP1, CCR6, CCSER2, CD68, CD99, CDAN1, CDC42, CENPV, CEP19, CEP20, CEP350, CES2, CFAP410, CFAP418, CFAP74, CFLAR, CFP, CHD8, CHPT1, CHRNA5, CISD2, CITED2, CLDN14, CLK2, CLRN1, CLSTN1, CMKLR2, CMPK1, CNPPD1, COASY, COBLL1, COL12A1, COL17A1, COMMD9, COP1, COPB1, COPE, COPS7B, COPS8, COPZ1, COX19, COX6A1, COX7A2, COX7A2L, CPNE1, CPT2, CPXM2, CRCP, CREB1, CREG1, CRISPLD2, CRKL, CSK, CTPS1, CYB5A, CYLD, CYP4F3, CYSTM1, CYTH2, DAP, DAPP1, DCK, DCTD, DCUN1D1, DCUN1D5, DDI2, DDX27, DDX3X, DDX41, DDX51, DENND4C, DERL1, DGAT1, DHPS, DHRS1, DIPK2B, DIS3L, DKC1, DMAC2L, DMC1, DNAAF5, DNAJB14, DNAJB2, DNASE2, DOK3, DPF2, DPH5, DR1, DRAM1, DRG2, DTWD2, DUSP19, DUSP2, DYNLL1, DYNLL2, DYNLRB1, E2F6, EID2B, EIF1AY, EIF1B, EIF2AK4, EIF3J, EIF3K, ELOA, ELOF1, EPB41, EPB41L4A, EPB41L5, EPB42, EPS8L3, ERAP2, ERCC1, ESAM, ESPN, EVI5, EVI5L, EXO5, EXOC3, F2R, FAF2, FAHD1, FAM149B1, FAM170B, FAM177A1, FAXDC2, FBXO7, FBXW4, FDPS, FEM1A, FEN1, FGA, FGD3, FGF18, FHDC1, FIS1, FKBP14, FKBP3, FKBP8, FKTN, FLNB, FMC1, FN3KRP, FTL, G6PC1, GABARAPL2, GABPB2, GALNT3, GCAT, GCLC, GDE1, GGA1, GGPS1, GID4, GJC1, GLOD4, GLRX5, GLUL, GNB1, GNPNAT1, GPS1, GPS2, GPX7, GRIPAP1, GRWD1, GSDMA, GSPT1, GSR, GSTA3, GSTK1, GSTP1, GTF2H5, GUCA2A, GYPB, H3C10, H4C8, HACD2, HACD4, HACE1, HAGH, HAUS2, HCK, HDGF, HEBP1, HEMGN, HIC2, HIGD1A, HINT3, HNRNPAB, HNRNPU, HNRNPUL2, HSD17B11, HSD17B7, HSPA1B, HYPK, ICAM4, ICMT, IER2, IFI44, IFT20, IFT38, IFT52, IGBP1, IGF2R, IL17RD, IL18, IL5RA, INIP, INO80C, INPP5K, IRAG2, ISCA1, ISM1, ISOC1, ITGAX, ITIH5, ITPRIP, JHY, JPH2, KCNH6, KCNJ10, KDM5B, KEL, KHSRP, KIAA1191, KIR2DS5, KIR3DL2, KLHL12, KLHL28, KLRC3, KMT5B, KPNA4, KRT3, LAIR1, LAMP1, LAMTOR5, LBH, LCOR, LDLR, LDLRAD2, LDLRAP1, LELP1, LENG8, LEP, LIAS, LIG3, LIG4, LILRB1, LILRB3, LMOD3, LMTK3, LOXHD1, LPAR2, LSM1, LTAP1, LTBP4, LTBR, LXN, LYPLA1, LYPLAL1, LZTR1, MAEA, MAF1, MAGEL2, MAGT1, MALT1, MAN2A1, MAN2B2, MAP1LC3B, MAP4K2, MAP7D1, MAX, MBD4, MBNL1, MCL1, MCM6, MCM8, MCMDC2, MED25, MEIS1, METAP2, MEX3A, MFHAS1, MFSD11, MGAT1, MIGA1, MKRN1, MLLT3, MMP25, MMS19, MPC2, MPP1, MPZL2, MRFAP1, MROH8, MRPL22, MRPL23, MRPL36, MRPL57, MSH3, MST1, MTPN, MTURN, MXI1, MYADM, MYG1, MYL4, MYL6, MYO3B, MYO9B, MZT2A, N4BP1, N4BP2, NAA15, NANS, NAP1L1, NAPA, NBEAL2, NCBP2, NCLN, NCOA4, NDUFA13, NDUFAF3, NDUFB10, NDUFC2, NECAP2, NEDD8, NEIL2, NFYB, NINJ2, NKAPD1, NLRP12, NLRP8, NME1-NME2, NOTCH1, NPL, NPRL3, NPY5R, NRK, NRROS, NTAN1, NUBPL, OBI1, OCIAD1, ODC1, OLR1, OPA1, OR11H1, OR2B2, ORC6, ORMDL3, OSBP, OSBPL5, OSBPL7, OXLD1, OXSR1, P2RX7, PAGE2, PALS1, PAM, PARP12, PATE2, PATL1, PCBP2, PCDHB9, PCDHGB6, PCGF5, PCK2, PCLAF, PCMTD1, PCMTD2, PCNP, PDCD10, PDCD5, PDCD7, PDE4C, PDLIM7, PDSS1, PELP1, PEX2, PGM2L1, PGRMC2, PHIP, PHKA2, PHLDB1, PHOSPHO1, PIAS4, PIEZO1, PINK1, PIP4K2A, PIP4K2B, PKIA, PKM, PKP2, PLA2G2D, PLCB1, PLEK2, PLOD1, PLSCR4, PLVAP, PLXNA4, PNPT1, PNRC2, POC1B, POLL, POLR1D, POLR2A, POLR2B, POLR2J, POLR2J3, PPA2, PPFIBP1, PPID, PPIG, PPM1A, PPM1K, PPP1CB, PPP2R1A, PPP2R2B, PPP3R1, PQBP1, PRC1, PRDX1, PRDX2, PRDX5, PRICKLE4, PRKAB1, PRKAB2, PRLR, PROS1, PRPSAP2, PRR14, PRR14L, PRXL2A, PSMB7, PSMD12, PSMD4, PSMF1, PTGR2, PTK2, PTN, PTPRO, PTRHD1, QRFPR, R3HCC1L, R3HDM4, RAB11FIP1, RAB2B, RAB6A, RAD21, RAF1, RALY, RAP2A, RARA, RASSF6, RAX2, RBM22, RBM33, RBM5, REPIN1, RFFL, RFX1, RFXANK, RGS10, RGS19, RHBDL2, RILP, RINL, RIPOR3, RLIG1, RNASE10, RNF10, RNF103, RNF11, RNF115, RNF123, RNF128, RNF14, RNF187, RNF213, ROM1, RPA1, RPIA, RPL11, RPL31, RPL34, RPL35A, RPL41, RPL7L1, RPS11, RRBP1, RRP7A, RSRC1, RTL8B, RUMY2, S100PBP, SCAND1, SCAP, SDC1, SEC14L1, SEC24C, SEC61A1, SEC62, SELENOK, SEMA3E, SERF1B, SERF2, SERTAD3, SESN3, SETBP1, SETD2, SETD5, SF3B4, SFXN1, SH3BGRL, SH3BP1, SHARPIN, SHCBP1, SHF, SHOX2, SHPK, SHROOM4, SIAH1, SKP1, SLC11A2, SLC14A1, SLC16A12, SLC16A3, SLC22A1, SLC22A16, SLC22A4, SLC25A1, SLC25A20, SLC25A23, SLC25A26, SLC25A39, SLC25A42, SLC25A46, SLC25A51, SLC29A1, SLC35B1, SLC44A2, SLC44A4, SLC4A1, SLC4A5, SLC9A1, SLC9A8, SMARCC2, SMG5, SMG8, SNAPC1, SNAPC3, SNCA, SND1, SNN, SNRPN, SNURF, SNW1, SNX11, SNX15, SNX3, SNX4, SP1, SPATS2, SPICE1, SPN, SPOUT1, SPSB3, SRP68, SRPRB, SRRD, SRSF4, SRSF8, SSBP3, SSTR2, SSU72, ST13, ST6GALNAC6, ST7, STK11, STRADB, STRAP, STRN, STX7, SUN1, SUPT16H, SUPT4H1, SURF1, SUSD5, SVBP, SWT1, SYAP1, SYNJ2BP, TACC3, TACSTD2, TANGO2, TBC1D32, TBC1D3F, TBCEL, TCAF1, TDP1, TDRD1, TENT4A, TENT5A, TES, TESC, TFB1M, TFDP2, TFE3, TFR2, THRAP3, TIAL1, TIMM8B, TLCD4, TMEM106A, TMEM140, TMEM167A, TMEM17, TMEM184B, TMEM204, TMEM219, TMEM230, TMEM267, TMEM63B, TMEM86B, TMEM97, TMOD1, TMT1A, TNFSF14, TNFSF15, TNFSF4, TNIP1, TNRC6A, TOLLIP, TOMM6, TOP3A, TP53BP2, TPGS2, TPT1, TRIM10, TRIM23, TRIM33, TRIM73, TRMO, TRMT44, TSPAN32, TSPYL1, TTLL3, UBA1, UBE2D3, UBE2F, UBE2K, UBFD1, UBL5, UBL7, UBXN6, UFC1, ULK1, UPF1, USP12, USP15, USP33, USP49, USP5, UTP4, VPS18, VPS28, VPS37C, VPS41, VPS4A, WDR12, WDR13, WDR45B, WDR74, WDTC1, WNK1, WNT5B, XK, XPA, XPNPEP3, XRCC2, XTBD1, YBX1, YBX3, YIPF1, YIPF6, YOD1, YPEL2, YPEL5, YRDC, YWHAB, YWHAE, YY1AP1, ZBTB43, ZBTB44, ZC3HC1, ZDHHC2, ZFYVE26, ZNF223, ZNF24, ZNF281, ZNF324, ZNF326, ZNF394, ZNF407, ZNF430, ZNF432, ZNF446, ZNF467, ZNF483, ZNF486, ZNF526, ZNF585A, ZNF600, ZNF652, ZNF669, ZNF674, ZNF682, ZNF70, ZNF738, ZNF74, ZNF746, ZNF786, ZNF860, ZNHIT1

Column: mmc1.xlsx-Supplementary_Table_4-Supplementary_Table_4_Intersect_of_genomic_genetic_risk_and_disease_modules_M14_M3_and_M13
Caption: Supplementary data 1
Genes (23): ASCC2, BCCIP, CAT, CHPT1, COMT, CYBRD1, GATAD2A, GNA12, H1-2, IGF2BP2, LRP10, MSI2, NRAS, PRDX1, RAB3IL1, RAB5C, SERF2, STOM, WASF2, XPR1, YBX1, YBX3, ZC3HAV1

Column: mmc1.xlsx-Supplementary_Table_4-Unnamed_2
Caption: Supplementary data 1
Genes (107): ACP5, AIDA, ALAS2, ASCC2, ATP6V1D, BCL2L1, BCL2L13, BPGM, BSG, CARM1, CCNDBP1, CCNI, CD2AP, CDKL1, CDKN2D, CES3, CHD8, CHPT1, CISD2, COX7A2, CREG1, CTNNAL1, CTSB, DCUN1D1, DESI1, DMTN, E2F2, EIF3J, EMC3, EPN1, FAM20B, FBXW4, FECH, FEM1A, FOXO4, GLRX5, GMPR, GNAS, GYPE, HAGH, HBM, HPS1, IFI27, IGF2BP2, ISCA1, JUND, KPNA1, KRT1, MAP2K3, MED25, MRFAP1, MYL4, NAP1L4, NCOA4, NDUFAF3, NPL, NUCB1, OR2W3, PCBP1, PCGF5, PGM2L1, PIP4K2A, POLR3E, PPM1A, PSME4, RAP1GAP, RAP2A, RGS10, RHCE, RHD, RMND5A, RNF10, RNF11, RNF14, RNF182, RUNDC3A, SACK1A, SELENBP1, SERF2, SH3GLB2, SLC25A37, SLC25A46, SLC7A1, SNX4, SQSTM1, SRRD, STAU1, STK11, STOM, TCP11L2, TENT5C, TERF2IP, TLCD4, TMCC2, TMEM183A, TMEM63B, TMEM86B, TMOD1, TOR2A, UCP2, UROD, WASF2, XK, YBX1, YBX3, YIPF6, ZMAT2

Column: mmc1.xlsx-Supplementary_Table_4-Unnamed_4
Caption: Supplementary data 1
Genes (9): CAPN12, CHD2, CHD8, DYRK1A, ETFB, KAT2B, KMT5B, TRIP12, WAC

Column: mmc1.xlsx-Supplementary_Table_4-Unnamed_6
Caption: Supplementary data 1
Genes (37): ACO1, ALCAM, ANAPC5, ARAP1, ASAP1, ATG12, BRPF1, CABIN1, CAPN15, CENATAC, DNAH1, DPEP2, EFTUD2, GLS, INTS10, INTS6, JARID2, KCNH6, KLF12, MACF1, MAGT1, N4BP2L2, NCOR2, NUP210, PAQR8, PITPNM1, POM121C, SAFB2, SGSM2, STK10, TAF1C, TDRD1, TPR, TRRAP, VPS13C, YARS1, ZMYND11

Column: mmc1.xlsx-Supplementary_Table_4-Unnamed_8
Caption: Supplementary data 1
Genes (71): AARS1, ACTG1, ADK, ADNP, AFF4, AFG3L2, AGPS, ASCC1, ATIC, BBS2, CCND2, CD96, COQ5, COX10, CRBN, CSTB, CTCF, DKC1, DLD, DPM1, DYM, ELP2, EOMES, ETFDH, EXOSC3, FASN, FH, FLAD1, FTSJ1, GALT, GCH1, GNPAT, GNPTG, GSPT2, HPRT1, HSD17B10, HSD17B4, HSPD1, IARS2, IFIH1, KIF2A, LARP7, MCCC1, NDUFV1, NUP62, PDHA1, PEPD, PHGDH, PIGT, PPP2R1A, PSAT1, PUF60, QDPR, RXYLT1, SAMD9L, SCO1, SDHA, SMARCE1, SMC3, SMS, SNRPB, STAMBP, STT3A, TAF2, TBCE, TRIP4, TTC19, TUBB, UBR7, VMA22, ZMYM6
